Gene lists read by software from the paper's tables and supplementary files (Rummagene). Names were converted to human gene symbols, whatever the organism studied; row order is not kept.

Genes (27): ACLY, ACO2, AP2S1, ATP2B4, BPGM, CASP3, CCT4, EIF2S1, EPB42, ERMAP, FBLN7, FCGR2A, GYPA, HPRT1, IGFBP6, ILK, NRDE2, PTX3, RPL6, RPS14, SLC4A1, TFRC, TMSB4X, TUBB1, UBA1, UBA52, WBP2
Column: js9-111-0257.nxml-Table_2-Gene_names

Paper: PMC11745691
